Paper: PMC9256992
Gene lists read by software from the paper's tables and supplementary files (Rummagene). Names were converted to human gene symbols, whatever the organism studied; row order is not kept.

Column: fonc-12-900671.nxml--gene
Caption: prognosis-related DEAH-box RNA helicases were identified using univariate Cox regression analysis (p < 0.05; **Table 2**)  Univariable Cox regression analysis for screening prognostic genesDHX15DHX36DHX9DHX8DHX35DHX38DHX34DHX57DHX30DHX37DHX40DQX1
Genes (12): DHX15 DHX30 DHX34 DHX35 DHX36 DHX37 DHX38 DHX40 DHX57 DHX8 DHX9 DQX1
